Paper: PMC7772804 (part 4 of 7)
Source: Rummagene, which extracts columns of genes from supplementary tables. Genes are given as human symbols even where the study used another organism, and not in the table's order.

Column: mmc2.xlsx-Supplementary_Table1-Monocytes2
Caption: NK cell-depleted hosts revealed the presence of 18 different immune cell clusters (Figure 4A; **Table S1**)  Table S1. List of Cluster Biomarkers, Related to Figure 4
Genes (905): ABCA3 ABCA4 ABCA6 ABCA7 ABCB7 ABCC4 ABCD1 ABCD2 ABI3 ACAA2 ACAP3 ACAT2 ACE ACER3 ACOT9 ACTA1 ACVR1 ADAMDEC1 ADAP1 ADD3 ADGRE5 ADGRL3 ADORA2B AGPAT4 AHR AICDA ALDH1B1 ALDH2 ALDH4A1 ALPK1 AMER1 AMOT AMPD3 AMZ1 ANKLE2 AP1S2 APAF1 APBA1 API5 APOBEC1 APOC1 APOC4 ARHGAP15 ARHGAP17 ARHGAP23 ARHGAP26 ARHGAP27 ARHGDIB ARHGEF10L ARHGEF37 ARID3A ARL5C ARMC3 ARSI ASAH2 ASAP1 ASB13 ASB14 ASPNAT ASXL3 ATAD2B ATF6 ATG4D ATG9A ATP1A1 ATP1A3 ATP2C1 ATP7A ATRNL1 AUH AURKA B3GNT6 B4GALT5 BCKDHA BCL3 BCL6 BCR BIN2 BMF BMPR2 BMX BRD7 BRI3BP BRPF1 BSCL2 C1GALT1 C1GALT1C1 C2CD3 C3 CABYR CALHM2 CALHM5 CALHM6 CALY CAMK1D CAMK2D CAMKK2 CARD9 CASK CASP1 CASP12 CASP2 CASP4 CBFA2T3 CCDC102A CCDC12 CCDC125 CCDC134 CCDC158 CCDC180 CCDC28B CCDC50 CCDC69 CCDC86 CCDC88A CCDC88C CCND3 CCR2 CD177 CD244 CD2AP CD300A CD300E CD300LG CD302 CDC14A CDC42EP2 CDKN2D CDS1 CEACAM1 CEACAM19 CEBPZ CELSR3 CENPO CEP128 CEP85L CERS6 CFAP43 CFH CHST1 CIB1 CIB2 CISD2 CLEC12A CMPK2 CMTR1 CNNM4 COA8 COL4A1 COL5A1 COL9A3 COLEC11 CORO1A COX6B2 CPEB3 CRK CRTC3 CRYBA4 CRYBB1 CRYGN CSF1R CSF2RA CSGALNACT2 CSRP2 CTDSPL CTSG CTU1 CX3CR1 CXCL10 CXCL9 CYB561 CYB5R1 CYB5R5 CYBB CYCS CYP27A1 CYP2R1 CYP39A1 CYP51A1 CYRIA CYRIB CYTH3 CYTIP DAAM1 DAXX DCK DCLRE1B DCUN1D1 DDHD1 DDI2 DEGS1 DEPDC7 DEPTOR DGAT2 DGKG DGKH DHDDS DHRS4 DHX40 DHX58 DIAPH2 DIPK1A DLST DMKN DNA2 DNAH12 DNAH2 DNAJB5 DNHD1 DOK3 DPY19L1 DR1 DRAM1 DUSP16 DUSP22 DUSP3 DYNLT2 E2F2 EFNB2 EGFL7 EGFL8 EHBP1L1 EIF2AK2 EIF3F EIF4E3 EIF4G3 ELF4 ELMO2 ELOVL5 EME2 EMILIN2 EML6 ENKUR ENO3 ENTPD7 EPHA4 EPS8L1 ERICH1 ERLIN1 ERLN ETHE1 ETV6 EVI2A EVI5 EVL EXT1 F5 F8A1 FABP4 FAM111A FAM117A FAM117B FAM234A FAM43A FAM53C FANCA FBXO34 FBXO4 FCRL5 FDPS FES FGD4 FGF2 FGR FILIP1L FLNA FLOT2 FLT1 FLVCR1 FMNL1 FNBP4 FOXK1 FOXN2 FOXN3 FRY FUT4 FYB1 FZD1 GALNT9 GANC GAPDHS GARIN4 GATC GBP2 GBP3 GBP5 GCH1 GDA GDPD3 GGCT GGH GJB2 GK GLB1L GLIPR1 GLUD1 GLYCTK GMIP GMPPB GNAL GNGT2 GPCPD1 GPLD1 GPR132 GPR141 GPR150 GPR18 GPR35 GPR84 GPRC5A GRK3 GRK5 GSDMD GSPT2 GSR GSS GSTM1 GSTO1 GSTP1 GYG1 GZF1 H3-3A H3C11 HAAO HACD4 HAGH HAVCR2 HCFC1 HCK HDAC5 HEG1 HELZ2 HERC4 HERC6 HES1 HEY2 HGF HIC2 HIP1 HIVEP3 HLCS HMGCR HMGCS1 HOPX HP HPGD HPS3 HPS5 HPSE HSD17B11 HYCC1 HYKK IBTK ID3 IDH1 IDI1 IFI35 IFIH1 IFIT2 IFIT3 IFITM3 IFITM5 IFNGR1 IFT172 IGSF6 IKBKB IKZF1 IL10RA IL13RA1 IL15RA IL17RA IL27 IL31RA IL6R ING3 INO80B INPP5F INSIG1 IP6K3 IPMK IQGAP2 IRAK3 IRAK4 IRF5 IRF7 IRGM ISG20L2 ISOC1 IST1 ITCH ITGA1 ITGA4 ITGAL ITGB7 ITPR1 JARID2 KAT2B KCNAB3 KCNQ3 KCTD20 KDM7A KHK KIF9 KLF13 KLF3 KLF9 KLHL5 KPNA2 KRT80 KRTCAP3 LAMC2 LAMTOR4 LAPTM4A LATS2 LBP LCP2 LDHB LDLR LDLRAD3 LENG9 LILRA5 LIMD1 LIMD2 LIMS1 LIPE LMO1 LMO4 LPAR6 LPCAT4 LRFN1 LRP4 LRP5 LRRC20 LRRC56 LRRC75A LRRC8B LRRC8D LRRK2 LSP1 LST1 LTBR LY6E LYL1 LYN MAGOHB MAOB MAP3K15 MAP3K5 MAP4K1 MAP7D3 MAPK14 MAPK8 MAPKAPK2 MBOAT1 MBP MCEMP1 MCMBP MCMDC2 MED27 MEF2C MEFV MEGF9 MET METTL22 MFSD6 MGST1 MIA2 MLKL MMP8 MOB3B MOCOS MOCS1 MON1B MOSPD2 MOSPD3 MPEG1 MPP1 MRPL1 MRPL33 MRPL4 MRPL58 MS4A4A MSANTD3 MSMO1 MSN MSRB1 MST1R MT-ATP8 MTFR2 MTHFR MTUS1 MUSTN1 MVD MX1 MYO1C MYO1F MYO1G MYO1H N4BP2L1 NAA25 NAB1 NADK NAGPA NAIF1 NAPG NAPSA NCF2 NCF4 NCKIPSD NCOA1 NCOR2 NDUFAF3 NDUFAF7 NEDD9 NFAM1 NFE2 NFIL3 NFKB1 NHSL2 NIBAN1 NIN NKAPL NKIRAS2 NLRC4 NLRC5 NLRX1 NMRAL1 NOA1 NOD1 NOD2 NOP53 NOS1AP NOTCH2 NOTUM NR2F6 NR4A1 NR4A2 NRARP NRG1 NSL1 NT5C3A NUAK2 NUDT13 NUPR1 NXPE4 OAS2 OAS3 OAZ2 OGFR OMG OSGIN2 OTULINL P2RX1 P2RY1 PABPC1L PADI2 PALM PANK4 PARP10 PARP12 PARP14 PCNX1 PDE5A PDE6D PDE7B PDE8B PDGFRB PDK3 PDLIM1 PDP2 PFKFB1 PGAP1 PHKA2 PHLPP2 PI16 PIGF PIK3R6 PIP4K2A PITPNM1 PLAC8 PLAGL2 PLAUR PLBD1 PLCB1 PLCG2 PLD4 PLEKHG1 PLEKHG3 PLEKHH1 PLEKHM3 PLOD3 PLXDC1 PLXNB2 PMEL PNP POLB POLR1E POLR2L POU2F2 PPFIA4 PPM1H PPP1R15B PPP2CB PPP2R5A PPT2 PRAM1 PRDX5 PRKCD PRKCE PRKX PRR13 PRTN3 PSD PSMA7 PSMB10 PSTPIP2 PTCD2 PTGIR PTK2B PTK6 PTPN1 PTPN6 PTPRC PTPRE PTPRJ PTPRO PTRHD1 PURG RAB29 RAB36 RACGAP1 RAMP1 RAP1A RAP1GAP2 RARA RASA3 RASA4 RASGRP2 RASSF3 RASSF4 RASSF5 RBKS RBPMS REEP4 REL RERE REXO1 RFX1 RFX2 RGS5 RHOQ RHOU RILPL1 RILPL2 RIPK2 RIPPLY3 RNASE6 RNF144A RNF149 RNF213 RNF214 RNF217 RNF225 RPL3L RPUSD2 RRAS RSPO1 RWDD2A S100A4 S1PR5 SACK1A SACK1D SAMD15 SAMHD1 SAMSN1 SAP30BP SAT1 SAXO6 SBNO2 SCAF4 SCARB1 SCFD1 SCNN1A SEC23B SEC61A1 SELL SEMA4D SERAC1 SERPINB2 SETD6 SETDB2 SGK3 SGMS2 SGSH SH2B3 SH2D4B SIAH2 SIRT7 SIVA1 SLA SLAMF8 SLC12A2 SLC12A6 SLC12A9 SLC15A2 SLC16A10 SLC23A1 SLC25A12 SLC25A22 SLC25A28 SLC25A45 SLC25A5 SLC26A2 SLC26A6 SLC2A6 SLC30A1 SLC35C1 SLC41A1 SLC44A2 SLC46A3 SLC4A11 SLC5A11 SLC71A2 SLC8A1 SLC8B1 SLFN12 SLFN5 SLK SMCO3 SMIM1 SMIM5 SMPDL3A SMPDL3B SMURF2 SNRPB SNTB1 SORL1 SORT1 SOWAHC SP100 SP110 SP140 SPI1 SPIC SPN SPOCD1 SPPL2A SPRYD4 SQOR SREBF2 ST3GAL2 ST3GAL4 STAP1 STARD3 STARD5 STARD9 STAT1 STAT2 STAT3 STIMATE STK10 STK24 STK38 STN1 STOM STOX2 STRA8 STX11 STX16 STX3 STXBP6 SUB1 SVIL SVIP TAF11 TALDO1 TATDN3 TBC1D13 TBC1D31 TBC1D8 TCEA3 TCF7L2 TCOF1 TDRD7 TENT4A TENT5A TESMIN TET2 TGFB1 TGFBR3 TGM3 THAP1 THAP11 THBD THBS1 THG1L TIAM1 TIAM2 TICAM2 TIFA TIFAB TIGAR TKT TLE1 TLN1 TLR2 TLR7 TLR8 TM9SF4 TMC6 TMC8 TMCC1 TMED5 TMEM121B TMEM131 TMEM150B TMEM243 TMEM26 TMEM38B TMEM50B TMEM51 TMEM52B TMEM67 TMEM71 TMEM79 TMPO TMSB10 TNFAIP6 TNFRSF1A TNFRSF1B TNFRSF21 TNFRSF8 TNFSF13B TNNT3 TOR1A TOR1AIP1 TPD52 TPPP3 TPST1 TRAFD1 TREML4 TRIM16 TRIM25 TRIM3 TRIM62 TRIP6 TRPS1 TSC2 TSGA10 TSTD1 TSTD3P TTC38 TTC7A TTI2 TULP2 TUSC1 TYROBP UBE2V1 UBXN8 UGT1A5 USF1 USF3 USP12 USP18 USP2 USP32 USP45 UTY UVRAG UXS1 VANGL2 VCAN VCL VCPIP1 VILL VPS13C VPS37C VPS54 VRK2 WDR13 WDR24 WDR3 WNT6 XAF1 XBP1 XDH XIRP1 YAE1 YJEFN3 YPEL2 YTHDC2 YTHDF1 ZBP1 ZBTB34 ZBTB7A ZCCHC24 ZDHHC6 ZDHHC7 ZFAND4 ZFAND5 ZFYVE28 ZFYVE9 ZMYND10 ZNHIT2 ZUP1

Column: mmc2.xlsx-Supplementary_Table1-Neutrophils1
Caption: NK cell-depleted hosts revealed the presence of 18 different immune cell clusters (Figure 4A; **Table S1**)  Table S1. List of Cluster Biomarkers, Related to Figure 4
Genes (1675): AACS ABCA13 ABCA7 ABCD2 ABHD13 ABHD2 ABHD3 ABR ABT1 ABTB1 ABTB2 ACAP1 ACBD5 ACOD1 ACOT1 ACOT2 ACP3 ACSL1 ACSS2 ACTA2 ACTG1 ACTN1 ADAM19 ADAM28 ADAM30 ADAM8 ADAMDEC1 ADAMTS13 ADCY10 ADGB ADGRE5 ADGRG1 ADGRG3 ADIG ADIPOR1 ADIPOR2 ADNP2 ADPRH ADPRM ADRB2 ADTRP AFAP1 AFF1 AFF2 AFF4 AGAP1 AGO2 AGPAT2 AGRN AHI1 AIF1L AIM2 AJUBA AKNA ALAS1 ALDH3B1 ALDH4A1 ALOX5 ALOX5AP AMBP AMER2 AMHR2 AMN1 AMOTL2 AMPD1 AMPD3 ANKRD12 ANKRD13A ANKRD13C ANKRD13D ANKRD22 ANKRD33B ANKRD44 ANKS1B ANTXR2 ANXA11 AP1M2 AP4B1 AP4S1 AP5S1 APBB1IP APOBR AQP9 ARAP3 ARFGEF1 ARFIP1 ARG2 ARHGAP15 ARHGAP24 ARHGAP25 ARHGAP27 ARHGAP31 ARHGAP4 ARHGAP45 ARHGAP5 ARHGAP9 ARHGEF3 ARID3A ARID3B ARID4A ARID4B ARID5A ARIH2 ARL5B ARMC3 ARMC7 ARMCX1 ARPC3 ARPP19 ARRB2 ARRDC3 ARRDC4 ARSG ASAP1 ASB7 ASCL2 ASIC1 ASPNAT ASPRV1 ASXL1 ATF1 ATF7IP ATG101 ATG16L1 ATG2A ATG3 ATG7 ATG9A ATP11B ATP1A3 ATP1B4 ATP2A3 ATP6V1G1 ATP6V1G2 ATXN3 ATXN7L1 ATXN7L2 AVIL AVL9 B3GAT2 B3GNT5 B4GALT3 B9D2 BAMBI BATF BAZ2B BBIP1 BBS2 BCL3 BCL6 BCOR BCORL1 BCR BICRAL BID BIN3 BIRC3 BLCAP BLOC1S2 BMF BMP6 BMPR1A BMX BORCS6 BRAF BRAT1 BRICD5 BSDC1 BST1 BTBD10 BTBD19 BTG1 BTG2 BTNL2 BTNL9 C1QTNF9 C3 C5AR1 C5AR2 CAB39 CACNA1A CACNB2 CAGE1 CAMKK1 CAMP CAP1 CAPN1 CAPNS2 CARD10 CARD19 CARD6 CARD9 CARHSP1 CARNS1 CASS4 CASTOR1 CATIP CBFA2T2 CBX4 CCDC126 CCDC138 CCDC146 CCDC157 CCDC170 CCDC174 CCDC18 CCDC180 CCDC80 CCDC82 CCDC88B CCDC97 CCL3 CCNG2 CCNJL CCNL1 CCNL2 CCNO CCNT1 CCNYL1 CCPG1 CCR1 CCRL2 CD101 CD14 CD24 CD244 CD274 CD300A CD300LB CD300LD CD300LF CD33 CD37 CD44 CD46 CD52 CD80 CD82 CD9 CDC34 CDC37L1 CDC42BPG CDC42EP2 CDC42EP3 CDC42SE1 CDC50B CDH23 CDIP1 CDK11B CDK12 CDK17 CDK2AP2 CDK9 CDKL3 CDKL4 CDKN1B CDKN2D CDS2 CDYL CEACAM16 CEBPB CEBPD CEBPE CEBPZ CELF2 CELF3 CENPL CENPV CEP131 CEP19 CEP85L CERS6 CFAP119 CFAP43 CFAP91 CHAC1 CHD2 CHD7 CHM CHN2 CHP1 CHRM3 CHST11 CHST13 CHST15 CHSY1 CIB2 CIB3 CIRSR CISH CKAP4 CKLF CKS2 CLDN1 CLDN15 CLEC12B CLEC1A CLEC2D CLEC4D CLEC4E CLEC5A CLEC6A CLK1 CLN3 CLN5 CMIP CMPK2 CMTM6 CMTM8 CMTR1 CNBD2 CNGA1 CNN2 CNNM4 CNR2 COL11A2 COL15A1 COL20A1 COL5A3 COL9A3 COMTD1 COP1 COQ10B COQ4 CORO1A COX17 CPD CPEB2 CPED1 CPNE8 CRADD CREBL2 CREBRF CRIPT CRISPLD2 CRLF2 CRTAC1 CRY1 CSAD CSF1 CSF2RB CSF3 CSF3R CSNK1E CSPP1 CSRNP1 CTC1 CTH CTSE CUL4B CWC25 CXADR CXCL2 CXCL3 CXCR1 CXCR2 CXCR4 CYB5D1 CYB5D2 CYB5R1 CYFIP2 CYLD CYSTM1 CYTIP DAB2IP DACH1 DAND5 DAZAP2 DCLRE1C DCTN4 DDB2 DDIT3 DDX25 DDX3X DDX5 DDX6 DDX60 DEDD2 DEF6 DENND1C DENND3 DENND4A DENND5A DENND6B DGAT1 DGAT2 DGKG DGKH DHRS11 DHRS7 DHRS9 DHX38 DHX40 DHX8 DIP2B DIXDC1 DLX2 DMWD DMXL2 DNAI7 DNAJB2 DNAJB6 DNAJC28 DNHD1 DOCK11 DOCK5 DOK3 DOP1B DOT1L DPEP2NB DPH3 DPPA2 DRC8 DTD1 DUSP1 DUSP16 DUSP2 DUSP5 DYNLRB2 DYNLT2B DZANK1 E2F2 EBI3 EEF1AKMT3 EEF2K EFCAB14 EFCAB5 EGR1 EGR3 EHD1 EID3 EIF1 EIF2AK3 EIF4ENIF1 ELL ELL2 ELMO3 ELP1 EMD EMILIN2 ENAH ENTPD1 ENTPD3 EP300 EPRS1 EPS8L1 ERC1 ERG ETF1 ETS2 EVI2A EXOC3L1 EXOC3L4 EXOSC4 EXTL1 EZR F12 F3 F5 FAAP100 FAM107B FAM110A FAM111A FAM114A1 FAM161B FAM170B FAM216A FAM217B FAM222B FAM227A FAM228B FAM32A FAM76A FAP FAS FBRS FBXL14 FBXL18 FBXL22 FBXL3 FBXL5 FBXO11 FBXO31 FCRL1 FEM1C FES FFAR2 FGD3 FGFRL1 FGL2 FGR FHDC1 FHIP1B FHIP2B FHL3 FHOD1 FIGN FKBP11 FKBP5 FLOT1 FMNL1 FMNL3 FMO5 FNDC3B FOS FOSL2 FOXD4 FOXN2 FOXO3 FOXQ1 FPR1 FPR2 FRAT1 FRG1 FRY FSCN2 FSTL3 FUCA2 FUT2 FUT4 FXYD4 FXYD5 FXYD7 G0S2 GAB2 GABARAP GABBR1 GABPB1 GAD1 GADD45A GADD45B GAL GALM GALNT11 GALNT4 GAS2 GATA2 GBA2 GBP2 GCA GCC1 GCNT1 GCNT2 GDA GDI1 GFOD1 GGCT GGT5 GJA5 GJB3 GJC1 GK GLA GLB1L2 GLIPR1 GLIPR2 GLIS3 GMEB1 GMEB2 GMFG GMIP GNAI3 GNG12 GNG7 GNGT2 GNMT GNRH1 GPANK1 GPAT3 GPATCH2L GPC4 GPCPD1 GPD1L GPD2 GPER1 GPKOW GPLD1 GPR132 GPR35 GPR55 GPR84 GPSM3 GPX7 GRAMD1A GRB2 GRIN1 GRINA GRIPAP1 GRK2 GRK5 GRM1 GSAP GSDME GSK3A GSN GSR GSTA3 GUCY2C GZMM H1-2 H2AC6 H2AJ H3-3B H4C8 H4C9 HAAO HACD2 HAS1 HAUS8 HBEGF HBP1 HCAR2 HCK HCLS1 HCST HDAC4 HDC HECA HECTD1 HECW2 HERC4 HEXIM1 HGSNAT HIC1 HIPK1 HK3 HLX HMCES HMGB2 HMGN2 HNMT HNRNPH2 HOMER1 HP HRH1 HRH2 HS1BP3 HS3ST6 HSD11B1 HSD17B1 HSD17B11 HSD17B2 HSH2D HSPA2 HSPA4L HSPBAP1 HUNK ICOSLG ID1 IER2 IER3 IER5 IFIT1 IFIT3 IFITM1 IFITM2 IFITM5 IFNLR1 IGF1R IGF2R IGFBP6 IGSF6 IL10RA IL13RA1 IL15 IL16 IL17RA IL18RAP IL1A IL1B IL1R2 IL1RAP IL1RN IL20RB IL23A IL36A IL36G IL36R IMPACT ING1 ING3 INHBA INPP1 INPP5A INPP5D INPP5K INSR IP6K1 IPCEF1 IQCC IQSEC1 IRAK2 IRAK3 IRF1 ISCA1 ISCU ISG15 ISG20 IST1 ISY1 ISYNA1 ITGA8 ITGAD ITGAL ITGAX ITIH5 ITPR2 JADE2 JAK1 JAK2 JAM3 JAML JDP2 JPH1 JRKL JUNB KANSL1L KAT2B KAT6A KATNA1 KBTBD7 KCNAB1 KCND1 KCNJ16 KCNJ2 KCNK12 KCTD11 KCTD12 KCTD13 KCTD20 KDM4A KDM5B KDM6B KDM7A KHNYN KIF23 KIFC1 KIN KISS1R KLC4 KLF2 KLF3 KLF5 KLF7 KLHL18 KLHL2 KLHL24 KLHL25 KLHL28 KLHL40 KLKB1 KMT2C KPNA4 KRAS KRT6A KRT7 KRT83 KRT86 KSR1 L1CAM LARGE1 LBR LCN2 LCP1 LCP2 LDHC LDLRAP1 LEPROTL1 LETM2 LGR4 LGR5 LHX1 LILRA6 LIMD2 LIMK2 LIN28A LIN54 LIPE LIPG LITAF LMAN1L LMBR1L LMNB1 LMTK1 LMTK2 LONP2 LONRF1 LPAR2 LPCAT2 LPIN2 LRCH4 LRG1 LRIF1 LRP4 LRRC27 LRRC28 LRRC61 LRRC63 LRRC8D LRRK2 LSM10 LSP1 LST1 LTB LTB4R LTBP4 LTF LYN LYPD6B LYRM2 LYSMD3 LYST MACROD2 MAFF MAGI3 MAJIN MAK MAML1 MAMSTR MAN1B1 MAP1A MAP1B MAP1LC3B MAP2K3 MAP2K4 MAP3K15 MAP3K3 MAP3K5 MAP3K9 MAP4K2 MAP6D1 MAPK13 MAPKAPK2 MARCKS MARCKSL1 MARK2 MARVELD2 MASTL MAT2B MBD5 MBD6 MBLAC2 MBOAT7 MBP MCEMP1 MCL1 MCM10 MCMDC2 MCTP1 MCTP2 MDH2 MDK ME3 MED12L MED13L MED20 MED30 MED31 MED7 MEFV MEGF9 MEIG1 MEOX2 METTL18 METTL9 MFSD6 MGA MGAM MGAT4A MGLL MGST1 MICAL1 MICALL1 MIDEAS MIDN MIER3 MIIP MINDY1 MKNK1 MMP25 MMP8 MMP9 MOB3A MOB4 MOCS1 MORC1 MPC1 MPPE1 MPV17L MPZL2 MPZL3 MRPL10 MRPL33 MS4A2 MSL1 MSL2 MSN MSRA MSRB1 MTFR1 MTFR2 MTHFD1 MTHFS MTMR12 MTMR3 MTUS1 MVB12B MXD1 MYADM MYBPC3 MYD88 MYL11 MYL12B MYL2 MYLIP MYLK MYO1D MYO1F N4BP1 N4BP2 N4BP2L1 N4BP3 NAA35 NABP1 NADK NADK2 NANOS1 NAPA NARF NAT9 NBEAL2 NCAM1 NCF1 NCF2 NCF4 NCK1 NCOA6 NCOR1 NDEL1 NDST1 NEDD9 NEIL1 NEK6 NEK8 NEMP1 NEU1 NEURL3 NFAM1 NFAT5 NFATC1 NFE2 NFE2L2 NFKBIA NFKBID NFKBIL1 NFKBIZ NGF NGLY1 NHERF1 NHERF2 NIBAN1 NINJ1 NIPAL3 NIPSNAP2 NKIRAS1 NKTR NLRP12 NLRP3 NMRK1 NOD1 NOP2 NOS1AP NOTCH1 NOTCH2 NOTCH3 NOXRED1 NR2F1 NR3C1 NR4A1 NR4A3 NRBP1 NSD3 NSRP1 NT5DC1 NT5E NTNG2 NUAK2 NUDT18 NUDT4 NUMB NUP98 NUPR2 OAS2 OAS3 OASL ODAD1 OGA OGFRL1 OLFML2B OLR1 OPA3 OPTN ORAI1 ORAI2 ORC1 OSBPL2 OSBPL9 OSCP1 OSGIN1 OSM OSTF1 OTUD3 OTUD5 OTUD7B OVGP1 OVOL1 OXNAD1 P2RY13 P2RY2 PABIR1 PACS1 PADI4 PAG1 PAK2 PALM PALS1 PAN2 PARP10 PARP4 PARVG PATJ PAXX PBX1 PBX2 PBXIP1 PCF11 PCMTD1 PDE1B PDE2A PDE4B PDE6H PDLIM2 PDLIM7 PDZD8 PEF1 PELI1 PER1 PER2 PERM1 PET100 PEX5 PFKFB4 PGD PGGHG PGLYRP1 PGLYRP4 PHF1 PHF20L1 PHF21A PHKG2 PHYH PI16 PIAS1 PICALM PIGL PIGM PIGX PIK3CD PIK3CG PILRA PIM1 PIP5K1B PIP5K1C PITHD1 PITPNM1 PIWIL2 PKD1L2 PKNOX1 PLA1A PLA2G10 PLA2G7 PLAUR PLEK PLEKHA4 PLEKHA6 PLEKHG3 PLEKHH2 PLEKHO2 PLG PLIN4 PLIN5 PLK3 PLK4 PLP2 PLSCR1 PLXNC1 PMF1 PNKP PNMA1 PNPLA2 PNPLA7 PNPLA8 PNPO PNRC1 PODXL2 POLI POPDC2 POR PPCDC PPM1G PPP1R13L PPP1R15A PPP1R18 PPP1R2 PPP1R3B PPP1R3D PPP1R42 PPP1R9A PPP2CB PPP2R2D PPP2R5A PPT1 PRAM1 PRAMEF8 PRDM10 PRDX5 PREB PRICKLE3 PRKAR2B PRKCB PRKCG PRLHR PRNP PROM1 PRPS1L1 PRR13 PRR14 PRR5L PRR7 PRRG1 PRRG2 PRSS16 PRSS2 PRSS57 PSD PSD4 PSIP1 PSTPIP1 PSTPIP2 PTAFR PTCH2 PTCRA PTEN PTGER3 PTGFRN PTGS1 PTGS2 PTK2B PTP4A1 PTPN1 PTPN12 PTPN6 PTPRC PTPRE PTS PTTG1 PUM2 PURG PXN PYGL PYGO2 QSOX1 QTMAN R3HDM4 RAB11FIP1 RAB11FIP4 RAB20 RAB27A RAB32 RAB33B RAB37 RAB43 RAB44 RAB6A RAB8A RABAC1 RABGEF1 RAC2 RAD51C RAF1 RALGAPA1 RALGPS1 RAP1GAP2 RAP2C RARA RASA2 RASA3 RASGRP2 RASGRP4 RASIP1 RASSF3 RASSF5 RASSF6 RB1CC1 RBM11 RBM38 RCBTB2 RCSD1 RDH11 RDH12 REEP3 RELL1 RELT RETN RETNLB RETREG1 RFFL RFLNB RGS14 RGS18 RGS3 RHBDF2 RHEB RHOF RHOG RHOH RHOU RIGI RIN3 RIPOR2 RLF RLIM RMDN1 RMND5B RNASEL RND1 RNF11 RNF125 RNF144A RNF149 RNF151 RNF167 RNF169 RNF185 RNF19B RNF20 RNF216 RNF24 RNF34 RNF38 RNF40 RNF44 RNF8 RPL3L RRAGD RRM2B RSAD2 RTF2 RTKN2 RTN2 RTN4IP1 RTP4 RUFY4 RUNX2 RYBP S100A11 S100A16 S100A2 S100A6 S100A8 S100A9 SACK1E SAG SAMD10 SAMD4B SAMHD1 SAMSN1 SAP18 SAXO6 SBNO1 SBNO2 SC5D SCGB3A1 SCNN1A SCRG1 SCRT1 SCYL3 SDE2 SEC14L1 SELENOK SELENON SELL SELP SELPLG SEMA3B SEMA4A SEMA4B SEMA4D SEMA6B SEMA7A SENP2 SENP7 SEPHS2 SERINC5 SERP1 SERPINC1 SERTAD3 SESN2 SETD7 SETX SEZ6L2 SF3B1 SFMBT2 SFN SFT2D2 SFXN5 SGMS2 SH2B2 SH2D3C SIDT2 SIK1 SIK3 SIPA1 SIPA1L2 SIRT7 SKAP2 SKIL SLC10A3 SLC11A1 SLC12A6 SLC15A3 SLC16A12 SLC16A14 SLC16A3 SLC16A6 SLC22A15 SLC25A20 SLC25A27 SLC25A29 SLC25A33 SLC25A37 SLC25A47 SLC26A11 SLC27A2 SLC27A4 SLC2A12 SLC2A3 SLC2A6 SLC32A1 SLC35A5 SLC35E1 SLC36A3 SLC37A1 SLC38A2 SLC39A4 SLC40A1 SLC44A1 SLC44A2 SLC6A12 SLC6A13 SLC71A2 SLC7A11 SLC9B1 SLCO3A1 SLCO4A1 SLCO4C1 SLPI SMAP2 SMCO3 SMIM3 SMNDC1 SMOX SNAI1 SNAP23 SNAP29 SNAPC1 SNED1 SNRK SNX10 SNX14 SNX18 SNX20 SOAT2 SOCS3 SORBS1 SORL1 SORT1 SOS2 SOX12 SP2 SP4 SPAG1 SPAG9 SPATA1 SPATA13 SPATC1 SPHK2 SPI1 SPIDR SPINT2 SPTY2D1 SQOR SRA1 SRGN SRPK2 SRRD SRSF5 SS18L1 SS18L2 SSH2 SSU72 ST3GAL4 ST3GAL5 ST3GAL6 STAC STAC3 STARD13 STARD7 STAT1 STAT3 STAT5B STAT6 STEAP4 STK11 STK17B STK26 STK38 STK4 STK40 STON2 STX11 STX17 STYXL1 SUDS3 SUN2 SUSD1 SUSD6 SVIL SVIP SWT1 SYAP1 SYCP2 SYF2 SYK SYN1 SYNE1 SYT11 SYT8 SZT2 TAB3 TACSTD2 TAF12 TAF7 TAGLN TAL1 TAL2 TALDO1 TANGO6 TARM1 TAX1BP1 TBC1D10C TBC1D14 TBC1D15 TBC1D2 TBC1D23 TBC1D25 TBKBP1 TBL1XR1 TBX6 TCN2 TCTA TES TEX15 TFCP2L1 TFEB TFIP11 TG TGFBR1 TGIF2 TGM1 TGM2 TGM3 THBS1 THEMIS2 TIAM2 TIGD3 TIGD4 TIMM17B TIMP3 TINAGL1 TINF2 TIPARP TIRAP TK2 TLCD1 TLCD2 TLCD3B TLDC2 TLE3 TLR2 TLR4 TLR6 TM9SF1 TMBIM4 TMC1 TMC4 TMC7 TMCC1 TMCO6 TMED8 TMEM127 TMEM131L TMEM140 TMEM154 TMEM156 TMEM164 TMEM170A TMEM184B TMEM185B TMEM243 TMEM255A TMEM38A TMEM38B TMEM40 TMEM41B TMEM43 TMEM53 TMEM71 TMEM88 TMEM91 TMUB2 TNF TNFAIP2 TNFAIP3 TNFAIP6 TNFRSF1A TNFRSF1B TNFSF13B TNFSF14 TNNI2 TNRC18 TNRC6B TNS1 TOB1 TONSL TPD52 TPM4 TPRG1L TRA2A TRAF4 TREM1 TREML2 TREML4 TRIB1 TRIM11 TRIM39 TRIM56 TRIM9 TRNP1 TRPM2 TRPV2 TSC22D4 TSPAN13 TSPAN15 TSPAN2 TSPYL1 TSSK6 TTC32 TTC39B TTC7A TTC7B TTLL13 TTLL3 TTLL7 TTPA TTPAL TTYH3 TUBA4A TUBA8 TUT7 TXN TXNIP TXNL4B TXNRD1 TYROBP UBALD2 UBE2B UBLCP1 UBXN7 UGGT2 UGT1A1 ULK1 UNC119 UNC45A UNC93A UPP1 UQCC5 USH1C USP18 USP21 USP32 USP36 USP38 USP53 UVSSA VAMP2 VAMP5 VASN VASP VCF1 VEGFD VGF VMP1 VPS25 VPS28 VPS37B VPS37C VPS4B VRK1 VSIG10 VSIG10L WAC WAS WBP1L WBP2 WDR45B WDR5B WDTC1 WFDC2 WIPF1 WIPF2 WNT10B WNT4 WWP2 XBP1 XK XPC XPO6 XPR1 XRCC5 XTBD1 XYLT1 YAF2 YES1 YPEL3 YPEL5 ZBTB16 ZBTB24 ZBTB39 ZBTB41 ZBTB42 ZC3H12A ZCCHC2 ZDHHC18 ZEB1 ZFAND3 ZFAND4 ZFAT ZFP36 ZFP82 ZFYVE26 ZFYVE27 ZHX2 ZMAT1 ZMYND11 ZNF106 ZNF112 ZNF18 ZNRF1 ZRANB1 ZSCAN25 ZSCAN29 ZSWIM4 ZYX ZZEF1

Column: mmc2.xlsx-Supplementary_Table1-Neutrophils2
Caption: NK cell-depleted hosts revealed the presence of 18 different immune cell clusters (Figure 4A; **Table S1**)  Table S1. List of Cluster Biomarkers, Related to Figure 4
Genes (1837): AARS1 ABCA13 ABCA5 ABCG1 ABHD10 ABHD13 ABHD17C ABHD2 ABHD5 ABR ABT1 ABTB2 ACAP2 ACOD1 ACOT1 ACOT2 ACOT6 ACOXL ACRBP ACSL1 ACTA2 ACTN4 ADAMTSL4 ADAT1 ADGB ADGRG1 ADGRG3 ADIPOR1 ADM ADNP2 ADORA3 ADPRH AFAP1 AFF1 AFF4 AFG2A AGAP3 AGBL5 AGO2 AGTPBP1 AHCTF1 AHCYL1 AHI1 AIM2 AK6 AKAIN1 ALAS1 ALCAM ALDOA ALG2 ALKBH5 ALS2 AMDHD2 AMER2 AMMECR1L AMN1 AMPD3 AMZ1 AMZ2 ANGEL2 ANKRD12 ANKRD13C ANKRD22 ANKRD33B ANKRD37 ANKRD66 ANTXR2 ANXA11 AP4B1 APBA3 AREL1 ARF4 ARFGEF1 ARFGEF2 ARFRP1 ARG2 ARHGAP24 ARHGEF25 ARID4B ARID5B ARIH1 ARIH2 ARL11 ARL3 ARL5B ARMCX2 ARMCX3 ARMCX5 ARNT ARPP19 ARRB1 ARRDC3 ARRDC4 ARSG ARVCF ASF1A ASPH ASPRV1 ATF2 ATF3 ATF4 ATF5 ATF7 ATF7IP ATG16L1 ATG2A ATG2B ATG9A ATN1 ATOSB ATP11A ATP23 ATP6AP2 ATP6V0C ATP6V0D1 ATP6V0D2 ATP6V0E1 ATP6V1A ATP6V1B2 ATP6V1C1 ATP6V1D ATP6V1E1 ATP6V1G1 ATP6V1H ATP7A ATPAF2 ATRIP ATXN7L3 AURKA AVL9 AVPR2 AZIN1 B3GNT2 B3GNT5 B4GALT1 B4GALT5 BABAM2 BACE1 BAG2 BAG6 BAMBI BANP BASP1 BAZ1A BAZ2B BBC3 BBOF1 BBS10 BBS5 BCL2L1 BCL2L11 BCL9 BCORL1 BCR BHLHE40 BIRC2 BIRC3 BLCAP BLM BMAL2 BMPR1A BNIP1 BNIP3 BNIP3L BPGM BRAF BRAP BRAT1 BRD8 BRI3 BRPF3 BSG BST1 BSX BTBD19 BTBD7 BTBD9 BTG1 BTNL2 BUB1B BUD13 C1QTNF9 C3 C5AR1 C5AR2 CAB39 CABLES1 CACNA1F CACNB2 CALM2 CAMK2N2 CAMKK1 CAMLG CAMSAP1 CAPN11 CAPRIN2 CARD10 CARD19 CARD6 CARNMT1 CARNS1 CARS1 CASS4 CASTOR1 CAVIN3 CBLN3 CBX4 CCDC117 CCDC122 CCDC126 CCDC134 CCDC138 CCDC180 CCDC181 CCDC186 CCDC57 CCDC62 CCDC71 CCDC71L CCDC73 CCDC77 CCDC80 CCDC88B CCL3 CCL4 CCM2 CCNF CCNG1 CCNJ CCNL1 CCNL2 CCNT1 CCR1 CCR3 CCR4 CCR9 CCRL2 CD14 CD24 CD274 CD2BP2 CD300LF CD33 CD44 CD53 CD63 CD80 CD82 CD9 CDC34 CDC37L1 CDC42BPG CDC42EP2 CDC42EP4 CDC73 CDCA4 CDK12 CDK18 CDK5R1 CDK9 CDKL3 CDKN1A CDKN2AIP CDO1 CEBPB CENPL CENPP CEP104 CEP135 CEP295 CEP43 CEP83 CERT1 CFAP119 CFAP20 CFLAR CGGBP1 CHAC1 CHAF1B CHAMP1 CHCHD10 CHD2 CHD7 CHEK1 CHKA CHM CHMP1B CHMP2B CHMP3 CHRNA9 CHST11 CHST15 CHTF8 CIAPIN1 CIART CIC CIPC CISH CITED1 CITED2 CKLF CKS2 CLASRP CLCN3 CLCN7 CLDN1 CLDN10 CLDN15 CLEC16A CLEC4D CLEC4E CLEC5A CLEC6A CLIP2 CLK2 CLK3 CLK4 CLN3 CLN5 CLP1 CMIP CNBD2 CNBP CNIH4 CNNM4 CNOT12 CNOT4 CNOT7 CNPPD1 CNR2 CNTD1 COG2 COG6 COG8 COL15A1 COL1A1 COL23A1 COL7A1 COL8A1 COMTD1 COQ6 COX17 COX6A2 CPEB1 CPEB2 CPEB4 CPED1 CPNE1 CPSF4 CPT1C CREB3L1 CREB3L4 CREB5 CREBRF CRK CRTC1 CRTC2 CRY1 CRYBG3 CRYZL1 CSF1 CSF2RB CSF3 CSF3R CSGALNACT2 CSNK1E CSRNP1 CSTB CSTF3 CTDP1 CTNNB1 CTU1 CUX1 CWC25 CXADR CXCL1 CXCL2 CXCL3 CXCR1 CXCR2 CXCR3 CYB561D1 CYB5R1 CYP2S1 CYP2U1 CYSTM1 CYTH1 DACH1 DAZAP1 DCPH1 DCUN1D3 DDHD2 DDI2 DDIT3 DDIT4 DDX20 DDX28 DDX3X DDX41 DDX59 DEDD2 DENND1B DENND1C DENND4A DENR DEPDC7 DET1 DGAT1 DGAT2 DGCR6 DGKH DGKQ DGKZ DHRS9 DHX37 DHX40 DHX8 DIABLO DIAPH1 DIDO1 DIP2A DIS3L DLAT DLD DMAP1 DMXL2 DNAI4 DNAI7 DNAJA1 DNAJB1 DNAJB2 DNAJB9 DNAJC4 DNAJC5 DNAL4 DNASE1L3 DNTTIP1 DNTTIP2 DOP1B DOT1L DPH2 DPH3 DPP7 DSCC1 DTNBP1 DTWD1 DTX4 DUSP1 DUSP12 DUSP16 DUSP18 DUSP2 DUSP4 DUSP5 DUSP8 DVL1 DYNC1LI1 DYNC2I1 DYNLT2B DYRK1A E2F3 EAF1 EAPP ECHDC3 ECI1 EDARADD EDRF1 EEA1 EED EEIG1 EFNB1 EGLN1 EGLN3 EGR1 EGR3 EHD1 EIF1 EIF1AX EIF4ENIF1 EIF5 ELAC1 ELF2 ELK1 ELL ELL2 ELMO1 ELMOD3 ELOC EMD EMILIN2 EML5 ENAH ENO1 ENTPD1 ENTPD5 EPC1 EPM2AIP1 ERBIN ERC1 ERCC1 ERCC6 ERCC6L ERF ERGIC1 ERGIC2 ERMARD ERO1A ERO1B ERRFI1 ESCO1 ETF1 ETFBKMT ETS2 EVI2A EVI5L EXOSC10 EXOSC3 EXOSC4 EZR F10 F2RL2 F2RL3 F3 F5 FAABTP FAAP100 FAM110A FAM111A FAM114A1 FAM133B FAM13B FAM162A FAM167A FAM216A FAM220A FAM221A FAM50A FAS FASTKD5 FBXL12 FBXL3 FBXL5 FBXO11 FBXO30 FBXO31 FBXO34 FBXO42 FBXO45 FBXO6 FBXW2 FCHSD1 FDFT1 FEM1C FFAR2 FGD3 FGD6 FHIP2A FHL3 FKBP15 FLCN FLOT1 FMNL1 FMNL2 FNDC3A FNDC3B FNIP1 FNIP2 FOSL1 FOSL2 FOXN2 FOXO3 FPR1 FPR2 FRAT2 FRRS1 FTH1 FUCA2 FXYD5 G0S2 GAB2 GABARAP GABBR1 GADD45A GADD45B GADD45G GALNT11 GALNT3 GALNT4 GARIN1A GAS2L3 GATAD2A GBE1 GCA GCC1 GCH1 GCNT4 GDAP2 GDE1 GDF15 GFOD1 GGCT GGNBP2 GGTA1 GIGYF2 GKAP1 GLA GLCE GLT8D1 GMEB2 GNA13 GNAI3 GNAL GNG12 GNL1 GNL3 GNPAT GNPDA1 GOLGA7 GOLPH3 GON7 GORAB GOSR1 GOSR2 GPANK1 GPAT3 GPATCH2L GPBP1 GPC1 GPCPD1 GPR137B GPR141 GPR157 GPR55 GPSM1 GRAMD1C GRAMD2A GRHL1 GRIK5 GRINA GRK4 GSDME GSE1 GSK3A GSN GSR GSTM1 GTF2B GTF2F1 GTF2H1 GTPBP2 GTSE1 GUCY2C GXYLT1 GYS1 GZF1 GZMM H1-2 H2AC6 H3-3B H4C8 H4C9 HARBI1 HAUS2 HAUS7 HAUS8 HBEGF HBP1 HCAR2 HCFC2 HDC HDHD2 HEATR6 HECTD1 HECW2 HEG1 HES7 HEXD HEXIM1 HGSNAT HIC1 HIC2 HIF1A HIF1AN HIGD1A HILPDA HINFP HIP1R HK1 HK2 HK3 HMCES HMGA1 HMOX2 HNMT HNRNPC HNRNPDL HNRNPH2 HNRNPUL1 HSF1 HSP90AA1 HSPA13 HSPA1A HSPA1B HSPA1L HSPA4L HSPA5 HSPBAP1 HSPG2 HSPH1 HYAL1 HYAL3 HYLS1 HYOU1 ICAM1 ICOSLG ID1 IER3 IER5 IFIT1 IFITM1 IFITM10 IFITM5 IFNLR1 IFRD1 IFT57 IGF1R IGF2R IGFBP6 IKBKG IL10RB IL11 IL15 IL1A IL1B IL1R2 IL1RAP IL1RN IL23A IL27 IL36G IL36R ILF3 ILKAP IMP4 IMPA1 IMPA2 IMPACT INAFM1 ING1 ING3 INHBA INKA1 INPP4A INPP5A INPP5B INTS12 INTS4 INTU INVS IP6K1 IQCC IQSEC1 IRAK2 IRAK3 ISCA1 ISG20 ISG20L2 IST1 ITFG1 ITGAE ITGB3 ITPR2 ITSN2 JADE1 JAG1 JAK2 JDP2 JMJD1C JMJD6 JMY JRKL JUN JUND KANSL1L KATNA1 KBTBD4 KCNC3 KCNJ2 KCTD11 KCTD18 KDM3A KDM4B KDM5A KDM5B KDM5C KDM6B KHNYN KLF10 KLF11 KLF2 KLF5 KLF6 KLF7 KLHDC4 KLHL12 KLHL18 KLHL2 KLHL24 KLHL25 KLHL26 KLHL7 KMT2B KMT2C KMT2E KMT5A KMT5B KNTC1 KPNA1 KPNA4 KRAS KRT7 KSR1 KYAT1 L3MBTL2 LAMB3 LAMTOR1 LARGE1 LASP1 LCN2 LCOR LDHA LDHAL6B LEKR1 LENG8 LETM2 LHFPL2 LHFPL6 LHX1 LIG3 LILRA6 LIN28A LIN54 LIN7C LIPG LITAF LMBRD1 LMNB1 LMTK2 LONP1 LONRF1 LONRF3 LPIN2 LRATD2 LRCH3 LRG1 LRIF1 LRIG1 LRMDA LRRC14 LRRC28 LRRC41 LRRC47 LRRC8D LRRFIP2 LSMEM1 LSS LTF LTO1 LYN LYRM2 LYSET LYSMD3 LYST LZTS3 M6PR MACO1 MAFF MAFG MAFK MAK MALT1 MAP1B MAP1LC3B MAP2K1 MAP2K3 MAP3K12 MAP3K20 MAP3K8 MAP4K2 MAP7D1 MAPK13 MAPK6 MAPK7 MAPK8IP3 MAPKAPK2 MAPKAPK3 MAPKBP1 MARCKSL1 MARK4 MARS2 MARVELD2 MATK MAU2 MBD6 MBNL2 MBTD1 MC1R MCF2L MCFD2 MCL1 MCM10 MCM7 MCMDC2 MCOLN1 MCPH1 MDM2 MED12L MED13 MED21 MED25 MED31 MED4 MED7 METTL3 METTL5 MEX3B MFAP3L MFSD2A MGA MGAM MGAT4A MICAL1 MICAL3 MICALL1 MICU1 MID1IP1 MID2 MIDEAS MIER3 MIF MIMS2 MKKS MKNK1 MKNK2 MKS1 MMAA MMD MMP9 MOCOS MOSPD1 MPP7 MPPE1 MPZL3 MREG MRFAP1 MROH1 MRPL10 MRPL17 MSANTD1 MSH3 MSL1 MSRA MSRB1 MSS51 MTCH2 MTCP1 MTDH MTERF2 MTFMT MTFR1 MTHFD1 MTHFS MTIF3 MTMR3 MTMR7 MXD1 MXI1 MYL4 MYLIP MYO1D MYO9B N4BP2 N4BP2L2 N4BP3 NAA50 NAB1 NAB2 NABP1 NAMPT NAP1L4 NAPA NBR1 NCAM1 NCBP1 NCBP3 NCEH1 NCOA3 NCOA4 NCOA6 NDEL1 NDFIP1 NDFIP2 NDUFAF3 NEDD4L NEGR1 NEK6 NEMP1 NETO2 NFAT5 NFATC2IP NFE2L2 NFIL3 NFKBIA NFKBID NFKBIL1 NFKBIZ NFX1 NFYB NGB NGRN NHERF1 NINJ1 NISCH NKRF NKTR NLRP3 NME7 NMNAT3 NMRK1 NNT NOCT NOD2 NOL8 NOS2 NOXRED1 NPAT NPC1 NPEPPS NQO1 NR1D1 NR4A3 NRBF2 NRF1 NRG2 NSMCE2 NSMF NSRP1 NSUN6 NT5C2 NT5DC3 NT5E NUDT15 NUDT18 NUDT4 NUDT9 NUMB NUP153 NUP188 NUP35 NUP62 NUP98 NUPR2 NXF1 NXT1 OARD1 OASL OAT ODC1 OGA OLFM4 OLFML2B OLR1 OPRL1 OPTN OSBP OSBP2 OSBPL8 OSCP1 OSER1 OSGIN1 OSM OSTF1 OSTM1 OTUD1 OTUD4 OTUD7B OVGP1 OXNAD1 OXSM P2RX7 P2RY2 P4HA1 P4HB PAFAH1B1 PAG1 PAIP2B PALS1 PANK2 PARP16 PARP4 PASK PATL1 PBX4 PCCA PCF11 PCID2 PCYT1A PDCD1LG2 PDCD2 PDE7B PDHB PDK1 PDLIM7 PDPK1 PDPN PDS5A PDSS1 PDZD11 PDZD8 PEDS1 PER1 PER2 PER3 PEX13 PFDN2 PFKFB3 PFKL PFKM PFKP PGAM1 PGLYRP1 PGM1 PGM3 PHACTR2 PHACTR4 PHC1 PHF1 PHF10 PHF20L1 PHF23 PHF5A PHLDA1 PHRF1 PI15 PIAS1 PIAS4 PIBF1 PIGA PIGF PIGG PIK3AP1 PIM1 PIM3 PIN1 PIP4K2C PIP4P1 PIP5K1A PIR PITHD1 PKD1L2 PKM PLAGL1 PLAGL2 PLAUR PLCB3 PLCXD2 PLEK PLEKHA4 PLEKHA6 PLEKHF2 PLEKHJ1 PLEKHM1 PLEKHM2 PLEKHM3 PLET1 PLGRKT PLIN2 PLIN3 PLK3 PLK4 PLPBP PLPP5 PLPP6 PLXNA3 PMAIP1 PMM1 PNISR PNMA1 PNPLA2 PNPLA7 PNPO PNRC1 PODXL2 POFUT2 POLA2 POLDIP3 POLK POLR1C POLR2A POLR2D POLR3GL POM121 POMK POR PPARD PPCDC PPM1N PPME1 PPP1CB PPP1R10 PPP1R11 PPP1R13L PPP1R15A PPP1R2 PPP1R3B PPP2R2A PPP2R2D PPP4R2 PPP6R3 PRADC1 PRAM1 PRAMEF8 PRDM4 PRDX6 PRKCE PRKCI PROK2 PROZ PRPF38A PRPF4 PRPF6 PRR14L PRRG1 PRRG2 PRXL2C PSD4 PSMG1 PSTPIP1 PTAFR PTBP3 PTCH2 PTDSS2 PTEN PTGER2 PTGS2 PTK2B PTP4A1 PTPN12 PTPN2 PTPN23 PTS PTTG1 PUM2 PWP1 PWWP2B PXYLP1 QRICH1 QSOX1 QTGAL QTMAN QTRT1 R3HCC1L R3HDM2 RAB11FIP1 RAB11FIP3 RAB11FIP4 RAB15 RAB20 RAB26 RAB33A RAB33B RAB37 RAB3GAP2 RAB44 RAB5A RAB6A RAB9A RABAC1 RABGAP1 RABGEF1 RABIF RAD18 RAD9B RADIL RAET1E RAF1 RALGAPA1 RALGDS RANBP2 RANBP3 RANBP9 RARA RASA2 RASGEF1A RASIP1 RASSF1 RASSF8 RBBP6 RBKS RBM15 RBM15B RBM25 RBM38 RBM4B RBMX RBMX2 RBMXL1 RBPJ RBPMS2 RC3H1 RCBTB2 RCCD1 RCN1 RCSD1 RDH10 RDH11 RDH12 RECQL4 RECQL5 RELA RELL1 REPS1 REPS2 RER1 REST RETREG1 RETREG2 RFC5 RFFL RFX3 RGCC RHOB RHOD RHOH RHOT2 RHOU RHOV RIC1 RIC8A RLF RMND5B RND1 RNF103 RNF11 RNF111 RNF126 RNF139 RNF149 RNF185 RNF19A RNF216 RNF24 RNF31 RNF34 RNF40 RNF43 RNFT1 RNH1 RNMT ROCK1 RPF1 RPL3L RPP25L RPRD1A RPS6KA2 RPS6KB1 RRAGA RRAGC RRAGD RSAD2 RSPH1 RSPRY1 RSRC2 RUFY4 RUNX1 RUVBL2 RYBP S100A3 S100A8 S100A9 SAC3D1 SAFB2 SAG SAMD8 SAMSN1 SAP18 SAP30 SAR1B SART3 SAXO6 SBNO1 SC5D SCAF8 SCLT1 SCML4 SCNM1 SDCBP SDE2 SEC14L1 SEC16A SEC23IP SEC24A SEC24B SEH1L SELENOK SELENON SELL SELP SEMA4D SEMA5A SENP2 SENP3 SERINC4 SERINC5 SERPINC1 SERPINF2 SERPINI1 SERTAD1 SERTAD2 SERTAD3 SESN2 SF1 SF3B1 SFMBT2 SFSWAP SFT2D2 SFT2D3 SGMS2 SGPL1 SGSM3 SGTA SH2B2 SH2D3C SHCBP1 SIK1 SIK3 SIN3B SIRT1 SIRT2 SKA3 SKI SKIL SLAIN2 SLBP SLC15A3 SLC16A3 SLC16A6 SLC17A9 SLC1A4 SLC20A1 SLC22A15 SLC23A2 SLC25A20 SLC25A36 SLC25A47 SLC26A11 SLC2A1 SLC2A3 SLC30A9 SLC31A1 SLC31A2 SLC32A1 SLC35A2 SLC38A1 SLC3A2 SLC40A1 SLC43A3 SLC49A4 SLC52A2 SLC52A3 SLC60A1 SLC67A2 SLC6A12 SLC6A13 SLC6A6 SLC7A11 SLC7A14 SLC7A5 SLC7A6 SLCO4A1 SLPI SMAD3 SMCR8 SMG8 SMIM14 SMIM3 SMIM8 SMNDC1 SMOX SNAI1 SNAP23 SNAP29 SNAPC1 SNAPC2 SNIP1 SNRNP35 SNTB2 SNX10 SNX18 SNX20 SNX29 SNX33 SOAT1 SOAT2 SOCS3 SOCS4 SORBS1 SORL1 SP140 SP2 SP4 SPA17 SPAG9 SPATA1 SPATA2 SPEF1 SPEN SPINT2 SPNS3 SPP1 SPRY1 SPRYD3 SPSB2 SPSB3 SPTY2D1 SQSTM1 SRA1 SREBF2 SRGN SRRM1 SRSF1 SRSF11 SRXN1 SS18L1 SS18L2 SSU72 ST3GAL6 STAC3 STAMBPL1 STAR STARD4 STAT6 STK11IP STK25 STK40 STRAP STRBP STUB1 STX11 STX17 STX3 STXBP5 SUCO SUDS3 SUN2 SUPV3L1 SUSD1 SUV39H2 SUZ12 SWT1 SYNE1 SYT8 SYVN1 TADA2B TAF1C TAF4B TAF7 TAF9B TAGAP TAL2 TARM1 TATDN1 TATDN2 TAX1BP1 TBC1D10A TBC1D10B TBC1D12 TBC1D15 TBC1D16 TBC1D2 TBC1D20 TBC1D22A TBC1D23 TBCC TBK1 TBKBP1 TBL2 TBP TBX6 TCEANC TCF24 TCIRG1 TCP11L2 TDG TEC TECPR1 TEDC2 TENT4B TES TET2 TEX10 TEX30 TFIP11 TFRC TGIF1 TGIF2 TGM1 TGM2 THAP4 THBS1 THEM4 THG1L TIMM8B TIMMDC1 TIPARP TIPIN TIRAP TLCD2 TLR2 TLR4 TLR6 TMC4 TMC8 TMCO6 TMEM11 TMEM126B TMEM138 TMEM140 TMEM154 TMEM184B TMEM201 TMEM202 TMEM214 TMEM263 TMEM268 TMEM38A TMEM38B TMEM39A TMEM40 TMEM41B TMEM63B TMEM86B TMEM8B TNF TNFAIP2 TNFAIP3 TNFAIP6 TNFRSF1B TNIP1 TNIP2 TNNI2 TNS3 TOB1 TOLLIP TOM1 TOMM6 TOR4A TOX4 TPD52 TPI1 TPRG1L TPST2 TRA2A TRAF1 TRAF3 TRAPPC5 TRAPPC6A TREM1 TREML2 TREML4 TRIB1 TRIB3 TRIM39 TRIM56 TRIM59 TRIM7 TRMT6 TRPM2 TRPV2 TSPAN2 TST TSTD2 TTC12 TTC32 TTI2 TTK TTLL2 TTLL3 TUBA4A TUBB6 TUFT1 TUG1 TUSC2 TUT7 TXLNB TXN TXNIP TXNL1 TXNRD1 TYW1 U2SURP UACA UBALD2 UBAP1 UBAP2L UBB UBC UBE2A UBE2B UBE2S UBE2V1 UBOX5 UBTD2 UBXN11 UBXN2A UBXN7 UBXN8 UCK2 UFD1 UFSP2 ULK1 ULK3 UNC93A UNKL UPP1 URB2 USF2 USP16 USP22 USP28 USP36 USP39 USP40 USP42 USP50 USP54 USPL1 UTP15 UTP18 UTP4 UXT VAMP2 VAPA VASP VCF1 VEGFA VEZF1 VHL VIPAS39 VMP1 VPS13D VPS33A VPS37A VPS37B VPS39 VPS4B VPS72 VSIG10 VWF WAC WBP2 WDR27 WDR45B WDR47 WDR53 WDR55 WDR73 WDR81 WDTC1 WHAMM WIPF1 WIPF2 WIPI2 WNT10B WNT3 WSB1 WSB2 WWP2 XBP1 XPOT XTBD1 XYLT1 YARS1 YIPF4 YME1L1 YPEL3 YPEL5 YTHDC1 ZBTB10 ZBTB11 ZBTB21 ZBTB26 ZBTB39 ZBTB41 ZBTB42 ZBTB46 ZBTB6 ZC3H10 ZC3H12A ZC3H15 ZC3H3 ZC3H7A ZC3H8 ZCCHC2 ZCCHC8 ZDBF2 ZDHHC18 ZFAND2A ZFAND3 ZFAND5 ZFAT ZFHX4 ZFP36L2 ZFP62 ZFR ZFYVE1 ZFYVE16 ZFYVE26 ZGRF1 ZMIZ1 ZMYM2 ZNF106 ZNF18 ZNF292 ZNF394 ZNF568 ZNG1A ZNHIT1 ZNRF1 ZRANB1 ZRANB2 ZSCAN29 ZSWIM4 ZSWIM7 ZSWIM8 ZXDC ZZZ3
